Paper: PMC13661229
Source: Rummagene, which extracts columns of genes from supplementary tables. Genes are given as human symbols even where the study used another organism, and not in the table's order.

Column: v1.xml-Table_2-Gene_name
Genes (20): LYSMD4, HOXB5, LIPT2, NYNRIN, CAPN8, HOXB6, SLC60A1, HOXA6, KLF5, TRIM15, PLAAT3, TRIM10, AKAP13, IHH, ZNF214, POU2AF3, GIPC2, BMP4, SOWAHB, GRHL3
